Paper: PMC8688631
Gene lists read by software from the paper's tables and supplementary files (Rummagene). Names were converted to human gene symbols, whatever the organism studied; row order is not kept.

Column: 40634_2021_Article_429.nxml--Abbreviation; 40634_2021_Article_429.nxml--Parameters
Caption: Table **4**  Summary of Thai proximal tibia morphology measurements in mean SD (mm)MLAPMAPLAPCMCLMARLARAR
Genes (5): AR, IRF1, PTPRF, SGSM3, THPO
